Gene lists read by software from the paper's tables and supplementary files (Rummagene). Names were converted to human gene symbols, whatever the organism studied; row order is not kept.

Genes (6): PLCB1, SLC27A4, VEGFB, DRD5, PGF, GAPDH
Column: fendo-14-1108126.nxml--Gene_name
Caption: reference genes to normalize the relative mRNA expression. The primer sequences are listed in **Table 2**  Primers of genes for qPCRVEGFBFATP4PLGFGAPDHPLCB1DRD5

Paper: PMC9975499
